Paper: PMC2879026
Source: Rummagene, which extracts columns of genes from supplementary tables. Genes are given as human symbols even where the study used another organism, and not in the table's order.

Column: v1.xml-Table_2-CESGene
Genes (6): CES4A, CES3, TERT, CES5A, CES1, CES2
